Paper: PMC13701327
Source: Rummagene, which extracts columns of genes from supplementary tables. Genes are given as human symbols even where the study used another organism, and not in the table's order.

Column: v1.xml-Table_A3-Sampling_Points
Genes (7): ATP5PF, F2, F3, F5, F7, F8, RLN2
